Gene lists read by software from the paper's tables and supplementary files (Rummagene). Names were converted to human gene symbols, whatever the organism studied; row order is not kept.

Genes (19): SYTL5 RAB3A HLA-A GLB1L2 PLAU SLC44A5 THNSL2 FGFR2 PODXL2 LBP PLEKHA6 LXN SNUPN KIN MGMT CTBP2 FGFR4 ITGB2 TAOK1
Column: gb-2010-11-11-r114.nxml--Gene
Caption: the LOH and ASE genes and their associated molecular functions is listed in Table **4**  Selected list of LOH or ASE genes: known or putative tumor suppressor genesLOH genesBRCA1MSH3PCGF2PDGFRLBCRASE genesDSC3FGFR2MYEOVTNFRSF10DMGMT

Genes (398): AGGF1 LPL IRAG2 ACSBG2 ADAM18 PLAT SAT2 CDK7 CAPRIN2 ANGPT2 SPARC RFX2 MAGEA11 MRNIP INPP5K PCDHB15 COPRS PJA1 PDGFRL TSPAN11 ATP2A3 RSPH14 UBE2Z ZNF280A TENT5D RB1CC1 SEPTIN4 ABCA7 CCDC69 PCGF2 ATG10 TNKS EFCAB13 OPN1LW ACSL6 CATSPER3 ATP7A WRN KLHL6 C5orf46 PDK2 SNF8 PZP WSCD1 OR10H5 TMEM171 ARHGEF10 PI4KA TEX11 PIK3R1 MCTP1 MCM4 MEGF10 PCDHAC1 TNMD ZNF77 CWC27 NTRK2 SLITRK4 P4HB COIL RPAIN GPR151 WDR36 TBC1D9B TEKT3 TJP3 CCDC91 ADORA2A RERGL MTMR9 PDZD2 KGD4 TG RIOK2 NDRG1 ARMCX6 NUP62CL ZNF16 COPS3 TRIM25 HSPA9 PCSK1 SLU7 NR2F1 KLRB1 IL31RA PRSS55 PCDHGC3 CDH12 GUCY2D PBK DOCK8 RNF213 NTN1 DCX C2CD5 DOCK2 PCDHGA1 MYH3 CDH18 GLRX MYCBPAP MECP2 RSAD1 VPS53 EDA HSD17B4 UNC5D DRP2 FBN2 SYT10 LSS FUT6 THAP7 CSF2 PCDHA10 NAT2 GPR174 DNAH9 EME1 FAT2 IL9 PCDHB13 PDE6A GGNBP2 ZNG1A FAM151B EPX ETV6 ITGA1 SOX5 ENTPD4 PLD2 ANKRD55 ADGRG4 OR1B1 KPNB1 IL3 ARSB MAT2B FDFT1 SPAG11B ZFP2 LNPEP RAB36 CNTROB MSRA ANKH COL22A1 BRCA1 SFXN1 PFAS BPIFB1 PCDHB10 HDAC8 TMEM92 STK10 GOSR2 CD68 CEP120 ERAP1 VPREB1 ARSK OR13H1 SEMA5A CA10 MAGEE2 MAP2K4 PPM1F UBE2NL ZC3H3 TIGD6 DIRAS1 NMT1 COX10 RASGRF2 ODF4 DOCK11 MPP1 VGLL1 PCDHA3 ZNF70 STYK1 ATF7IP IPO11 DLC1 MFSD6L TAS2R8 MRPL45 VCAN DKK4 STING1 ZNF596 CYSLTR1 SPATA20 FOXD4 RGL4 HMGCR DOLK SPPL2C EIF4A1 TRIM23 EPN3 ENO3 CCN4 ITGA2 SPNS3 PCDHA9 NDST1 RHOBTB3 GEMIN5 SKIC3 MPDU1 DOCK5 STXBP4 FBXO25 KIF2B NOP58 SNTG1 MYOM2 MTREX SAGE1 GRM6 ARHGAP30 ZNF57 SH2D4A ARHGEF15 SMCR8 MANSC1 ADCY2 SH3TC2 BMAL2 WDR55 ZNF454 SREK1IP1 CREBRF FZD3 CTNND2 SLITRK2 DNAH2 PIP5K1C CCDC86 CLEC2D SLC39A11 GABRG2 SHPK ACOT12 F9 PCDHA4 MYH4 COL4A5 PATJ CDC27 SIMC1 WWC1 SLCO1A2 NEXMIF SERPINF1 INTS13 TEX14 CCDC116 THBS4 RGS7BP AIFM1 RTL4 POLK PCDHA5 SQSTM1 OLR1 OTOP3 RPL39 P2RY10 ELOVL7 XIAP SDK2 IRAK1 SERPIND1 DGKE CNGA2 RRS1 TAS2R9 WDR81 BCL2L13 CERT1 OR1E1 GNA11 DNAH5 NUP88 CCL15 WDR41 ASAH1 OR4D2 FMR1NB ADAM7 EOLA1 LGALS3BP ANK1 TTLL6 ETNK1 PCDHAC2 PIP4K2B FNIP1 LECT2 OSMR TRAPPC9 XYLT2 CD300E MYH8 ERBIN DENND1A THG1L KIF1C PCDHB16 NRG1 ESCO2 OR1A2 ITGB3 COPS5 SLCO1C1 DIMT1 FGL1 HEXB CCNH SLC30A5 SLC4A1 ZCCHC9 GABRA6 SIL1 ATP2B3 MRPL27 SLC36A3 TAS2R20 FGD4 NLN PSMB6 CXCL16 KLHDC9 ENG LSM11 HMMR PLXNA3 SLCO1B3 CCT6B FAM135B TTI2 RAB11FIP1 MOB3A FBXW10 DNAJC18 PCDHA1 TAS2R7 ZNF7 RPA1 PTPRS KCTD8 MID2 CT45A5 PCDHB2 MSH3 TEX15 CTXN3 PCDHB7 CCT8L2 TUBD1 SPATA22 CHD3 ZNF280C ZNF354A ZNF624 VEZF1 SNRPD3 IQGAP2 TRIO CALCOCO2 USP26 ZCWPW2 PCDHA7 BCR TOP3B DEFA4 PRAMEF1 ADAMDEC1 RNFT1 GRIN3B CSGALNACT1 SMYD4 ADCK5 PCDHB6 GNAZ ARHGAP26 BEX2 TENM1 RESF1 SLCO6A1 RADX SPECC1L MIER3
Column: gb-2010-11-11-r114-S1.XLS-ST3_LOH_HCC1954-LOH_genes_in_HCC1954
Caption: For both HCC**1**  Additional file 1Supplemental tables. Table S1: exome genotyping in HCC1954. Table S2: exome genotyping in HCC1954BL. Table S3: LOH genes in HCC1954. Table S4: LOH genes in HCC1954BL. Table S5: ASE genes in HCC1954. Table S6: ASE genes in HCC1954BL. Table S7: primers used in ASE events validation. Table S8: summary of putative tumor suppressor genes identified by LOH and ASE events  Click here for file

Genes (85): MAGED2 MTCH2 RBMX ARHGAP42 HLA-A THNSL2 FGFR2 KMT2C LARP6 CAAP1 TDRD9 GPR107 BICC1 MGMT IP6K2 FGFR4 DDI2 RCOR2 DSC3 NQO2 BMP8B ADORA1 MAGEH1 PNN CTBP2 FANCB USP30 PODXL2 PTCHD1 ORC3 GBP2 HLA-DQA1 PLEKHA6 PLAU NLRP2 GUCY1A1 SLC25A5 GLB1L2 PLCH1 DUSP22 ZNF484 PYGL B9D2 PRKRA MAP9 RPGR EIF6 MMP14 TBC1D25 KIN NOMO1 ZP3 SPEN ANXA3 NHS LBP MYEOV ARRB1 SNUPN ESD C22orf23 GBP3 GSTA1 KRT7 SOWAHB TNFRSF10D EHMT2 PEX6 SNX15 ZNF544 BCLAF1 GRIPAP1 AURKB ITGB2 ARHGEF19 TIMCC SETX RPL37A SYTL5 TAOK1 TRAF2 LXN TIMP1 RAB3A SLC44A5
Column: gb-2010-11-11-r114-S1.XLS-ST5_ASE_HCC1954-ASE_gene

Genes (50): TRIM31 ANXA3 NEXMIF NOMO1 GORASP2 RNF40 IP6K2 EIF6 TBC1D25 B9D2 NLRP2 TIMP1 HLA-DQA1 ZNG1A ALPK2 DPCD DUSP22 STK32B GSTA1 NFIC ZNF544 PCGF1 APPL2 MAGEH1 BEX2 SERPINB10 RPL10 BIRC7 MTCH2 SLC3A1 DNAJC15 AIFM1 PRKRA BCLAF1 KMT2C G6PD ELF4 GRIPAP1 DOCK11 GBP2 XCL1 PYGL DNASE1L1 MAP9 SPARC MAGED2 CYSLTR1 MPP1 MYO16 USP11
Column: gb-2010-11-11-r114-S1.XLS-ST6_ASE_HCC1954BL-ASE_gene

Genes (41): PLAU CDH12 MYEOV PCDHA4 PDGFRL CDK7 FAT2 WRN PCDHGA1 MCM4 BCR ANKH NMT1 PBK POLK MAP2K4 TNFRSF10D RB1CC1 PFAS DSC3 TRIO SETX MGMT BRCA1 ATP2A3 RABAC1 GRM6 FHOD3 PCDHA7 MSH3 GLRX KMT2C CDH18 NQO2 ATR FGFR2 CTNND2 ERBIN PCGF2 MMP14 PDZD2
Column: gb-2010-11-11-r114-S1.XLS-TS8_Tumor_suppressors_TS-Putative_TS_genes_identified_in_this_study_based_on_molecular_function

Paper: PMC3156953
